Paper: PMC12700530
Source: Rummagene, which extracts columns of genes from supplementary tables. Genes are given as human symbols even where the study used another organism, and not in the table's order.

Column: elife-106699-fig5-data3.pdf-0-Proteins
Genes (16): AURKA, BUB1, CCNA2, CDC25B, CDCA2, CKS2, HAUS1, KIF2C, MASTL, MIS18A, SACK1D, SGO2, TXNIP, UBE2C, UBE2S, USP37
